Paper: PMC12219419
Source: Rummagene, which extracts columns of genes from supplementary tables. Genes are given as human symbols even where the study used another organism, and not in the table's order.

Column: 41598_2025_Article_4741.nxml-Table_1-Gene_symbol; 41598_2025_4741_MOESM1_ESM.xlsx-Table_S2-Table_S2_Table_of_rare_predicted_pathogenic_variants_in_burdened_genes; 41598_2025_4741_MOESM1_ESM.xlsx-Table_S2-Unnamed_11; 41598_2025_4741_MOESM1_ESM.xlsx-Table_S2-Unnamed_27
Genes (7): JADE2 LIMK2 ANKRD55 IQCB1 INTS8 ALPK2 MALT1

Column: 41598_2025_4741_MOESM1_ESM.xlsx-Table_S3-Table_S3_Table_of_rare_predicted_pathogenic_variants_found_only_in_patients; 41598_2025_4741_MOESM1_ESM.xlsx-Table_S3-Unnamed_11; 41598_2025_4741_MOESM1_ESM.xlsx-Table_S3-Unnamed_26
Genes (6): ALPK2 CLEC16A NR1D1 INTS8 JADE2 MALT1
